Source: Rummagene, which extracts columns of genes from supplementary tables. Genes are given as human symbols even where the study used another organism, and not in the table's order.

Genes (867): RHOD LRP4 HMGCR PCDH7 HLA-DPB1 KCNJ4 SLC15A1 MCOLN1 TP53INP2 VPS35 FIS1 FLOT2 ATM DIRAS3 S100A8 JAK2 TAS2R39 CLDN2 NOX4 F9 AGRN SLC47A1 COL3A1 MMP1 GP5 SERPINH1 IFNA16 ACHE DERL1 SPTB BECN1 ARR3 ITGB6 VWF PLAU IFNB1 NEDD4 DHPS BLM NCKAP1 PCSK1N SLC2A2 ESR1 PLA2G6 MRPL28 S100G SAG ANPEP THBS2 CLEC4M CFTR TIMP1 IL2RB CTLA4 CYSLTR1 CDC37 USP9X OPRD1 ABL1 CYP2B6 GALC TNFSF11 SLCO2B1 TFEB EGFR ITGB1 CCR5 TIMM50 PIAS4 HIF1A PRTN3 BRAF PTPRS FCGRT WNT16 ARSA LRRK2 MTOR OSGEP PDGFRB ING1 PRKAA2 CYP2D6 CRKL CHRM2 LDHB NPM1 HPSE IL4 ADAMTSL1 YEATS4 KLRK1 VPS13B MTM1 VLDLR ABCC4 AIFM1 IL15 MFSD8 CHRM3 MRGPRX1 CHGA BAK1 DDIT4 HLTF KIT B3GLCT CTNNB1 TRIM28 GALNT2 RAB5A CDHR1 P2RX4 RO60 POLG2 MMP2 PHLDA2 C1S DEPP1 CACNA1G IL18 RUNX2 CSF3R SLC12A2 MYD88 LAMP3 TTPA ATOX1 VAMP7 IFNA4 ILK COL13A1 KCNN4 PRL ADA PRKDC AGT TOP2A DRAM1 STAT3 TLR3 SEC14L2 CD79A NQO2 FAT3 RYK CLEC4A SAA4 PIK3R1 MSN MKI67 CD46 MMP9 CTSC SCN4A SRC SOCS3 DAPK2 SLC5A7 IL1RAP DEFA5 CDKN1A TG DISC1 CTSH IRAK4 NFKBIA CDH5 PCDH9 DCT WASF3 GLB1 RLBP1 IGF2 MMP13 IFNA1 IFNA7 IL15RA TRAF3 WRN LMAN1 PRDX5 CSF2 TLR2 NUP93 RNF168 IL1R1 SCARB1 ICAM1 CYP3A5 PTGS2 RAB6A HFE WASF2 CEBPB WNT5A VMA21 TF HAS2 SRM EPS15 CD209 IFNA2 RPS27L APOBEC3G DACT1 EIF2AK3 HLA-F ABCC1 ALDH1A1 AP3S2 OSMR PTP4A3 HLA-DPA1 POMC IGFBP3 APOL1 TYMS ITGA5 MIB1 ADGRA2 CHRNA7 ADGRA3 NACC1 IL6 ODC1 SELE CASP8 SLC2A4 HLA-DQB1 CSF1 IL13 SDC1 CNOT2 SST GFPT1 IFNG AMPD1 TRPV6 DPAGT1 OPRK1 ARSB OPRM1 TP53 PRKCA PHLDA1 DCHS1 KDM1A HCRT CD177 CD28 TSG101 VMP1 SIRT6 FOS TAC1 METAP2 CXCL8 P4HB KCNH2 ADRB1 CDK2 CXCR3 TNF KDR DNASE2B NFE2L2 CDH1 TRIM5 AXL GJA1 TAS2R3 VIP TRIM59 CD69 NCR3LG1 DSG2 ABCB1 EDN1 RACK1 TRPV4 CD276 GP1BA CPE SCNN1B ITGB2 PCSK1 CCL5 LIPA TRPC6 PPA1 IL1B IFNA8 MTTP MDM2 HCK HDGF RPL22 RHD ABCG2 SERPINC1 SLC22A1 PROM1 MAGEC2 CD274 IFNA10 FOXO1 SMARCA4 NPR3 GHR CDK1 SCNN1G TTF2 ELN SOD1 FCGR3B GLO1 AR GP2 CLU ADRB2 CD33 NOTCH1 TLR8 B3GAT1 IL2 KCNJ2 CYP2A6 SRF KITLG NPEPPS CNNM2 TNFSF12 UBC CYFIP1 DDC CD207 ATP2A3 SMPD1 DNASE1 RPS27A TRIM37 LRPAP1 JUN IL1A ATP6V0E2 GRB2 CD44 HSPG2 TAS2R1 PPT1 FCER2 CDKN2A GOLIM4 SMAD4 NMB MUSK BRCA1 NEU1 MT-ATP6 DSC2 CNGB3 IFNA17 LAMP1 IL18R1 ERBB4 NFKB1 PCLAF CD4 LGALS1 TYK2 IDE HLA-DRB4 EPO SERPINE1 PRKAA1 RELA SLC22A2 TNFSF13B ATG7 THBS1 XDH CYP3A4 GAPDH BCR TNFRSF1B IFNA5 CLIP1 BIK CCK SLC22A8 TAP2 CAMP FGF1 ATP6V0A1 MPO SLC67A1 GJD2 CD1C RAF1 NPPA PCDHGA11 IFNA14 APPL1 HMGCS2 CYP4A11 KRAS ACKR1 LRBA NR1I2 RIMS1 DEFA1 LRP1 ATG5 PINK1 CHRND EIF2AK2 ADPRH PRDX2 DNASE2 PLEC ANGPTL8 CD86 LIPF TGFB1 HSPA4 DOK7 APLP2 GAA TNFRSF11B CUX1 HLA-DRB3 CTTN SLC19A3 CTNNA1 IL10 NBN CHRNA1 G6PD TIMM9 APOE AVPR2 RAB11FIP1 CREBBP CHUK TXN TFRC HLA-DQB2 HLA-DRB5 EIF2AK4 MMP3 SLC7A5 ADRB3 IL12B IL31 TGOLN2 TMED10 TSC2 CD1D MTHFR SPRED2 CLEC12A PDCD6IP PTPN13 KPNA1 ST13 E2F1 MAN2A1 NPC2 SLC1A2 CHGB MAPK3 SCNN1A ASAH2 RAX2 TARDBP PRB1 BMP2 RAB32 HLA-DOB RCC1 ALDOB TSLP RAB11A ALB ELANE HELLS PTPRF MAP1LC3A RBPJ ATG4B ABCA1 RAB9A MRPL40 HLA-DRA SIRT1 SLC4A2 GLRX GJA8 PCBP1 ITGAL NPC1 NEUROD1 SNCA MAL VIM DMD TOLLIP EPHB2 MYL4 NRP2 EZH2 DEFA6 EHMT2 MPP2 SLC1A3 CES1 HLA-DQA1 GRB10 BMP6 GRK2 TLR4 VHL GRN BIRC5 HLA-DQA2 PTGS1 RAPSN MMP14 GSR BCL2L11 ERBB2 CYP1A1 HDAC6 ATG10 TAT TSC1 PDE4A UROD ATG4D CEL FREM2 COLQ PTK7 CRP MCL1 SNX10 RPL4 GPHN ABI1 KLF4 MBL2 EVA1A GPNMB EIF2S2 PRKAB1 PSEN2 EFL1 IFNA6 IKBKE HLA-DOA ITCH BNIP3 TLR7 AOC1 VEGFA HTR3A KNG1 SNAI1 SYT2 FUCA1 LRP2 PROX1 KEAP1 CHRNE TBK1 NOTCH3 NLRP1 RAB11FIP5 ATG4C ARF6 NRP1 MYO9A STOM ADCY10 SOAT1 SYK ALG2 AURKA SLC25A1 PRDX4 DEFA1B CAV1 ATG4A HSF1 HBA1 CXCL10 APP IRF7 IRS1 SORT1 TRAF1 TCN1 TGM2 CDH2 ANKRD36B CHRNA4 LAMP2 EPOR IL1RN EDNRB M6PR CISH TRPV1 GSK3B CHAT DHFR ITM2C FTL CDC42 PSEN1 FGG GBA1 CEBPA DYNC1H1 IGF1R CDC25C ZNF143 PARP1 SLCO1A2 IL9 IGF2R DNM1 FGFR2 GH1 CTSS DEFA3 CLDN1 GLUD1 PRKN BCL2 FCGR2A FLOT1 PIK3CA ANK3 DNM1L NOS1 MPP1 LRWD1 CNNM3 TGFA DNAH8 UBE2D2 AKT2 NOMO3 GUSB PPARG RIGI IFNA13 GSTA2 VRK2 PTPRC NLRP3 FASLG AGK INSR ADRA2C CELSR3 TLR5 HPRT1 BACE1 OSM DSC3 LDHA AGTR1 IFNA21 FGFR1 ABCB11 BSG HSP90AA1 HMGB1 HSPA8 CAST TNFRSF1A HNRNPK HLA-DMA PTK2B CAT TAS2R43 HP IDO1 USP14 POLG GRPR NOS2 ITM2B TRPM8 PDE1A CHRNA3 MMP8 RHOT2 USP8 POMGNT2 PGD THBD CSF1R B2M DKC1 CDKN1B HDAC9 MAPK1 CIITA S100A9 FAT4 CD63 TGFB3 TMEM245 RAB7A GZMB TLK2 TPP1 MYO1C IL2RA SLC2A1 ATMIN NEU3 RAB7B VAMP3 PCSK6 IFIH1 MET TNFRSF10B MSBP1 CUBN CD36 CELSR1 PLCG1 TCN2 CTSL PMAIP1 LPL CYCS AKT1 CCR7 APOH LAMB2 ADAD1 TREH TAPBP TRAF6 YAP1 ITGAM LCK SUMO1 SLC6A3 EGF TLR9 TMCO1 VAMP2 MITF IL1RAPL2 CALCA IRF3 AXIN2 SET GOLGB1 TMEM59 PLAT ANXA2R AMBP LYN CXCL12 NF1 CTSK LEPR TYRP1 EP300 PCDH20 FTH1 CHRNB1 PCNA CBL PLN AHR FURIN CD80 SLC5A1 ALK SCG2 CALB1 MAPK7 NEU2 VRK1 TRAP1 DNM3 DRD2 MAPT ALG14 HSPA5 PRKACA NR1D2 CTSD SLC18A3 CIP2A SOCS1 HLA-B ITGA1 SHC1 GRIN3A HLA-DMB NPR1 INS EEA1 TAS2R10 BCHE SQSTM1 HLA-DRB1 TGFB2 CCR1 HNMT LDLR BCL2L1 CYP2C19 ACE TPMT GRP MAPK8 ITIH4 RBP3 VCP ARG1 SP1 CYP2C8 SNAP25 TRPA1 EPHA4 IGF1 ABCA4 VPS26A WASF1 TAS2R14 TNFSF10 PTGIR CASP1 VTN GMPPB CASP3 IL18BP TPO SLCO1B1 PLK1 CTSB CELSR2 MAP1LC3B MLLT11 ECE1 TKT HRH1 FOXA2 DAPK1 LTF SLC5A6 BMP4 SCARB2 PREPL SYP MAPK14
Column: mmc4.xls-Schedule_2-Gene_Symbol
Caption: Supplementary data 4

Genes (249): MB CYP3A5 GPBAR1 ESR1 SLCO1A2 NCOA2 VDR CYP2E1 HOXA10 CYP27B1 UGT1A9 UGT1A4 CA1 SYK PIK3CG ATOX1 CYP1A1 GABRA3 ABO SLC16A1 GABRB2 MAN1B1 ATP1A2 CA3 SRD5A3 CILK1 DHRS4L2 COX6C NR3C2 GABRA5 GABRB1 CYP19A1 ATP1A3 MAF SRD5A1 PLA2G1B GABRE UGT1A6 CSNK2A1 ADH1C AHR GRIN2C SLCO1B1 LGALS1 UGT8 COX5B GABRA6 TUBB CYP2C9 GABRD LSS ASPA AKR1C2 CA9 CYP27A1 GABRB3 NR1H4 AKR1C3 UBA1 SMARCA5 SIGMAR1 GRIN2D PGR PIM1 ABCB11 KRTAP5-3 HSD3B2 LGALS2 ATP5F1A ABCG2 COX6A2 CA4 ABCC10 CYP2C8 ACTA1 ABCC4 SQLE CES1 GABRA4 CELA1 SLC16A7 SULT2A1 SLCO4C1 SHBG PTGS2 GLT6D1 GRIN3B ATP1A1 PYGL SLC22A2 PLK1 CSNK2B AMY2B GNPDA1 TOP2A PRKACA UGT1A1 SLCO2B1 RUVBL2 COMT IMPDH1 SLC22A3 STK17B CA2 GABRG3 RORA GALM SLC51B SOAT2 SLC10A2 TWIST2 LCTL NQO2 ATP5F1B GRIN3A SLC51A ABCB1 GABRA1 LGALS7 COX7C CYP3A43 CYP2A13 HCK SLC10A1 MT-CO1 MBL2 PTGS1 CA7 COX8A ALB MAOA ABCC3 FABP1 HSD3B1 LGALS3 AMY2A SFTPD GABRG1 CYP2R1 CLEC4E CAT HSP90AA1 SLCO1B3 COX7B HK1 MTTP PIK3CA GABRG2 GABRA2 NCOA1 COX7A1 JAK1 IMPDH2 ESR2 MT-CO3 AMY1A SLCO1C1 SLC22A8 CA5B NR1I3 LCT ALDH2 NUDT9 PIK3R1 ATP5F1C PRLR ESRRG SULT2B1 HIBCH GRIN2A PYGM SLC22A11 PPP1CC SLC22A6 GSTP1 TUBA4A NR1I2 IFNB1 LYZ RTCB FECH TAS1R2 CYP2C19 SLC10A6 CYP2B6 SIGLEC1 MT-CO2 TOP2B NCAN SLCO4A1 CYP3A7 GLTP SLC2A1 ACTB GLRA3 CYP17A1 GABRP AKR1D1 HSPA2 RXRA SLC22A4 COX6B1 CYP2A6 SRD5A2 CYP2D6 SF3B3 CBR1 CYP1A2 CYP11A1 CEBPB CYP1B1 UGT1A7 GC ABCC6 UGT3A1 AKR1C1 LCN9 ORM1 CYP24A1 PRKCB EIF3F PPARA COX5A GRIN2B MAOB CA12 SLC22A7 NR3C1 HSD11B1 CA6 CA14 GSTT1 SLC7A3 SERPINA6 HSD11B2 PRKCA GABRQ FABP6 HSD17B1 CA5A UGT2B7 ABCC1 GCK CYP3A4 SOAT1 OPRK1 CTSA ABCC2 GRIN1
Column: mmc3.xls-Fructus_Forsythiae-Gene_Symbol
Caption: Supplementary data 3

Genes (185): CYP2C8 PRKCB GRIN3B ALB CYP3A7 CYP19A1 SOAT2 HSD11B1 HSPA2 CYP1B1 GABRG1 ATP5F1B SLCO4A1 ATP1A1 CYP4A11 GABRA2 CYP3A43 NR3C1 HSD17B1 GABRG3 CA9 CA3 GABRG2 ABCB11 SERPINA6 SLC22A1 CYP1A1 MAOA ATP2A1 GABRA6 NQO2 GABRE SLC16A7 CYP2R1 ESR1 ESR2 FLNA NR1I3 APH1A NR1I2 NR0B1 GRIN2D CSNK2B CYP24A1 GABRA1 HOXA10 AKR1C3 TOP2A STK17B ATP1A2 CA12 ATP1A3 CLEC4E UGT1A8 SHBG SLC10A1 RUVBL2 GRIN2A GABRD NCOA1 CYP2J2 SLC22A4 LSS TTR CYP2C9 ESRRA SQLE CYP11A1 CYP2C19 GABRP GRIN2B SLCO1B3 SULT2A1 CES1 CA5A CYP2B6 PPARA CYP27B1 GBA1 MAOB CYP2D6 EIF3F GPER1 HSP90AA1 PRKCA CYP1A2 SLC51A AR CAT NR1H4 AKT1 SLCO1C1 SCN4A ANXA1 GABRB3 GLRA3 SULT2B1 AHR SCN2A GABRB2 UGT1A6 CA1 SLC51B CYP2E1 CSNK2A1 CA14 CYP27A1 ABCC2 CA5B PIK3CG SLC22A6 SLC22A11 HSD3B1 UBA1 SLCO2B1 SLCO1B1 PIM1 HSD11B2 CYP3A5 SF3B3 GABRA3 JAK1 CDIPT PRKACA CEBPB CA7 SIGMAR1 SLCO4C1 ABCB1 ESRRB CDK6 NCOA2 AKR1C1 ALDH2 CYP2A6 UGT1A1 YWHAE CYP11B2 ABO SLC22A8 SLCO1A2 CBR1 GABRQ ABCC1 GRIN2C GRIN1 SOAT1 ACTB GC PSENEN HMGCR ATP5F1A ATP5F1C ABCG2 VDR GABRB1 CYP3A4 CYP2C18 CA2 KANSL3 GRIN3A UGT3A1 HCK RORA SLC16A1 NR3C2 CA4 COMT CA6 SLC22A7 CYP17A1 MTTP SLC22A3 AKR1C2 SLC7A3 PTK2B LCN2 PGR SYK CYP11B1 SLC10A6 GABRA5 NOS2 FAAH HIBCH
Column: mmc3.xls-Flos_Lonicerae-Gene_Symbol
Caption: Supplementary data 3

Genes (114): HSP90AA1 SLC16A1 MAOA CYP19A1 HIBCH ESRRA AKR1C1 NFATC1 CA6 SLC16A7 AKR1C3 CSNK2B WEE1 UBA1 PRSS2 JUN SF3B3 NQO2 CA2 ABO PIM1 FOS CYP3A4 ACHE SLCO2B1 ESRRB ATP5F1E ATF5 ABCG2 ATF2 ATF7 TNF AKT1 NCOA1 DRD1 ABCC2 CYP1A2 SLC6A3 CYP2C9 ADRA2C SOAT1 CYP1B1 ADRB2 ADRA2B CA7 CYP2D6 ALB SLC6A4 ATF4 MTTP CSNK2A1 CA5A SYK CA3 TTR EIF3F NCOA2 FAAH ESR1 CA1 HSPA2 SLC18A2 ABCB1 CA5B ACTB NR1I2 GPER1 CYP2E1 TOP2A CRABP2 PRKACA ATP5F1B PRKCA ATF1 CYP1A1 PIK3CG CA9 ESR2 RUVBL2 ADRA1A ADRA2A HCK ATP5F1C CBR1 ALDH2 KANSL3 BCHE CEBPB CYP2C8 JAK1 SOAT2 UGT3A1 PTK2B ATF6 JDP2 ATF3 CA14 COMT CA12 CDK6 PRSS1 STK17B SLC22A11 SQLE CA4 SLC6A2 SHBG SLC22A6 IL2 ABCC1 ATP5F1A AHR ADRB1 PRKCB
Column: mmc3.xls-Herba_Ephedrae-Gene_Symbol
Caption: Supplementary data 3

Genes (488): GATM GRM1 GRIN3A ASS1 GNMT GRIN2A PPIH PRKAB2 NUDT9 P4HA2 VCP SLC22A1 VARS1 SIGLEC1 HSP90B1 SRPK2 ACSL1 RSL24D1 UQCRFS1 TH GAMT CYP3A43 RPL8 CKM RPL11 MAF HINT1 PCMT1 KIF1A GABBR2 P3H3 TKT SLC10A1 GRIA4 DRD5 DPH5 MBL2 ATOX1 P4HA1 CREB1 RHO TGM5 PTGS1 RBM14 RTCB PRMT1 AMY1A DARS2 LPA LGALS2 ABL2 GRK3 SLC15A1 SETD7 LCK SLC25A22 TGM7 CDK15 FARS2 PHYKPL DRD2 PRKAB1 ADORA3 P2RY11 OTC AASS SLC7A2 AHCY FBP1 ITPKA RPL26L1 ETFDH ARG1 SFTPD FKBP1A GOT2 HASPIN DAO CYP2A13 ABCC5 PNP ABL1 CSNK2A1 PYGM POLA1 BAG1 PPARA GLUL ACY3 TAS1R2 GRM8 GGCX EPRS1 TGM2 TGM1 APRT PLPBP CRH ALK UGT1A9 NCOA2 CYP27B1 IYD GRIK1 LGALS3 CYP2A6 PPIG ALB AKT1 PCCB LGALS7 ABCG2 FOLH1 CYP2C9 MAPK3 NOS2 NT5E GABBR1 GNPDA1 P3H1 ABCC6 SLC1A7 GPT CDK2 GABRD RPL19 CILK1 ABCG1 GCLM PAICS GABRB3 GLS NR3C1 KYNU CYP19A1 CFTR PPARD GABRA4 AARS2 ADRB1 PYCR2 GRIK3 RPL15 PPIB MTAP AMY2A PRKAR2B HK1 GET3 NOS3 IFNB1 ESR2 AOX1 TRPM7 TAT GATB RPL13A ENPP1 DCK LCT UQCRQ GABRG1 CYP3A5 LYZ KIF2C SIRT5 GRIA2 AKR1C1 SLC1A1 AK1 ABCB1 LSM6 CDA UQCRC2 SLC5A2 KRTAP5-2 PRODH SLC22A6 GLT6D1 PAH ACP3 CYP2D6 DRD1 EPOR SLC22A4 SLC7A4 GRIN2D AMPD1 RPL37 YARS2 TLR7 PYCR3 AARS1 DCTD GAPDHS GMPS GPT2 SLC1A5 ARSA SLC1A6 GFPT2 NCAN FPR1 CYP1A1 AHR NAE1 ACY1 TGM4 ENPEP RRM2B UGT8 GRIN1 PRKAA1 PRKAR1A SLC22A8 KYAT1 GRID2 NFS1 GLUD2 NPY ADCY1 KRTAP5-3 ABCC11 ABCC1 ARAF ACVRL1 FTCD ACVR1B GABRE SLC7A5 HSPA8 GAPDH SLC38A3 PPAT MAPK12 COMTD1 FPGS VDR CPQ SLC25A4 PTPN1 PGR RBKS MT-CYB ALAD TOP2B PNMT SIRT3 CYP2C8 CRP PBRM1 PSAT1 F13A1 EARS2 DARS1 SLCO1A2 ESR1 ACSS1 DGUOK SLC1A4 UCK2 KYAT3 XDH SDHB NR1I2 POLE2 ABCC2 AZIN2 ABAT ABCC10 UQCRB CYP3A7 CAVIN4 SLC6A7 L3HYPDH MAOB RRM2 GRIN3B SLC16A10 SERPINA1 GABRA6 GABRQ CYP1A2 SLC16A2 CYC1 GRM4 ADA SLC25A12 SOD2 TRDMT1 SLC22A2 MAOA SLC25A2 RPL23A GRIN2B GRM7 CTPS1 GSK3B RNASE1 POLE4 POLB SLC25A18 PFAS CYP11A1 PFKFB4 SLC7A1 PPIA ASRGL1 SHBG SLC7A8 UGT2B7 TWIST2 AK8 UQCR10 GABRA2 PLG UQCRH AR IMPDH2 SLC16A1 ABCB11 NR3C2 GCLC CYP3A4 SLC25A15 POLE3 BCAT1 GAD1 RPL10L ACTA1 GALM GRIK2 PDE4D SLC10A6 ABCC9 PRMT3 PRSS1 GCK RAD51 EPHB2 OAZ3 POLE PPIC GABRA3 SIGMAR1 GABRP GRK2 SERPINA6 FARSA PLAT SULT2A1 PARS2 SLC7A3 FARSB APAF1 TGM3 CSNK2B SLC29A1 GRIN2C CCT3 CYP2R1 GABRB1 SLC7A11 DTYMK LCTL YARS1 DNMT1 ADORA1 BCAT2 NR1I3 AK2 TNK2 SDHA ACVR1 IMPDH1 HNMT BCS1L SMARCA5 ABCC4 ADORA2B GRIK4 CYP27A1 GRIA3 MAPK10 CYP2C19 CLEC4E SULT2B1 SLC6A14 PPP5C IGF1R CLPB GC GLS2 ACSS2 UQCRC1 ABO GSS ARG2 SLC1A3 CHEK1 GLTP SLC22A7 GAD2 CAD ASPA NME1 HCN2 CELA1 CYP2J2 ABCC8 GOT1 ABCA1 PIK3CA GRID1 NOS1 SLC22A5 DRD3 HSD17B1 LGSN CYP24A1 ADORA2A AKR1C2 PKIA PRKACA NT5C2 GABRG3 RPL23 OAZ1 EPHA2 SLC22A3 DNPEP GRIK5 MB RORA SLC1A2 GLUD1 GABRB2 AMY2B BHMT CYP1B1 RRM1 SLC2A1 RPL3 DAPK1 AGXT GALK1 PDE4B EEF2 DRD4 OAZ2 SDHC NADSYN1 GABRG2 DDC OAT CSNK1G2 ADSS1 RARG PYGL GABRA5 GABRA1 PYCR1 CYP2B6 ALDH18A1 SLC25A13 AMHR2 OPLAH SDHD LSS P3H2 ADK NDE1 NAGS AFG3L2 UGT2B4 PIM1 PPIF ASL AADAT ASPH GRIA1 ASNS SLC28A3 AGXT2 TGM6 SLC36A1 ADSS2 FHIT
Column: mmc3.xls-Radix_Isatidis-Gene_Symbol
Caption: Supplementary data 3

Genes (56): ESR2 DRD5 OPRD1 GSK3B CHRM4 SOD1 MAPK14 SLC6A4 ESR1 CHRM2 PTGS2 AKR1B1 MAOB ADRA1A SLC6A2 DRD2 ADRA2C CTRB1 SCN5A CHEK1 RXRB KDR PTGS1 KCNH2 PGR NCOA2 MAOA NR3C2 OPRK1 SLC6A3 LTA4H RXRA CCNA2 ADRB1 CHRM5 CHRM1 HAS2 PPARG ACHE PRSS1 ADH1C ADRB2 DRD3 OPRM1 PLAU CAT NCOA1 ADRA1B F7 CHRM3 NOS2 ADRA2A AR ADRA1D GABRA1 ADRA2B
Column: mmc3.xls-Semen_Armeniacae_Amarum-Gene_Symbol
Caption: Supplementary data 3

Genes (218): RXRG GABRP GABRG1 SLC10A1 CEBPB CYP19A1 GRIN3A SIGMAR1 COMT ACADSB HAO1 GABRD GSTP1 ABCC6 LALBA SREBF1 NR3C2 CA7 SCN2A PRKACA FFAR1 GABRQ PPT1 CA5A SLC22A1 PPARA SLCO2A1 ATP5F1C UGT2B15 RUVBL2 UGT1A3 RXRA NCOA2 CYP2C9 LSS PPARD HSPA2 SLC22A5 GABRA3 DBI UGT1A6 CYP2A13 SEC14L2 HDAC9 FADS2 RHO PVR PLA2G2D GUCA1A SCN9A PPP3CA CYP3A7 HNF4G ABCC1 CYP2C8 CYP2R1 CNR2 CA9 GABRA5 ABCC2 S100B CYP27B1 CSNK2B SCN11A GABRE HDAC2 PKIA INS HNF4A CA6 NQO2 AKR1C2 ACTB PRKCA CYP3A5 GABRG2 CA14 FABP5 ESRRA ECI2 AHR SLC22A4 ALDH2 SYK CA4 SCN8A UGT1A8 CSNK2A1 FABP3 PPARG GABRB3 FABP7 GRIN2A GABRA1 CA2 GABRB1 CYP1A2 JAK1 TTR FKBP1A SCN1A ABCC10 ABL1 SHBG PMP2 CYP11A1 GABRB2 HSP90AA1 RCVRN TLR4 HIBCH CA5B EIF3F SULT2A1 SOAT1 NR1H4 SCN5A TOP2B SQLE SLC8A1 SLC22A11 CYP2J2 TRAPPC3 CDK6 PPP3R1 ESR1 CALM1 SCN3B CA12 ATP5F1A ACSL4 GLTP CYP2D6 UGT1A9 STK17B ACSL3 ABCG2 CYP3A4 ACOT13 OGDH PTGS2 RXRB SLC22A6 ESR2 HSD17B1 ESRRB GC GPER1 PIK3CG CYP3A43 FURIN VDR CYP2A6 GABRA4 PLA2G2E GM2A UGT1A10 SLC16A1 TRPV1 RORA CA1 SCN1B ELOVL4 AKR1C1 FABP1 GRIN2C SLC10A6 GRIN1 CYP2C19 SCN10A ABCB1 ALB ARF1 UGT3A1 AKR1C3 TUBA4A SOAT2 PLA2G1B SLC22A7 TUBB ATP5F1B CYP27A1 CYP1A1 ARF6 LY96 SCN4B CYP2E1 PGR SCN2B GRIN2D NR3C1 CLEC4E CHEK1 GSTT1 SCN7A NCOA1 MAOA MTTP UGT2B7 SERPINA6 AR ABCC3 GABRA6 CNR1 SLC22A3 ACOX1 AKT1 CBR1 GRIN2B APOM GABRG3 CYP2B6 CYP2C18 UGT1A4 SF3B3 PIM1 FABP2 PAEP
Column: mmc3.xls-Herba_Houttuyniae-Gene_Symbol
Caption: Supplementary data 3

Genes (150): SLC6A4 VEGFA SOD1 MGAM RELA PTGER3 CAV1 GSTM1 RXRA ADRB2 BCL2L1 RUNX2 NOS3 GSTM2 PLAU PSMD3 DCAF5 SCN5A EGF HSF1 RASSF1 NR1I3 AHSA1 EGFR CCNB1 MPO RUNX1T1 E2F1 ODC1 ERBB3 MAPK14 SELE HK2 BCL2 SPP1 IGFBP3 CCND1 GJA1 ABCG2 CHUK BIRC5 KCNH2 CXCL10 ACP3 NPEPPS CHEK1 CYP1B1 DIO1 SERPINE1 IL10 CCL2 PRKCB LTA4H NOS2 GSK3B CCNA2 NCOA2 EIF6 NCOA1 IFNG RAF1 PTGS2 COL1A1 CYP1A1 HMOX1 ERBB2 RB1 HMGCR CXCL2 ESR1 SLC2A4 F7 THBD NFKBIA OPRM1 ESR2 RASA1 CRP CHEK2 CASP9 TNFSF15 FOS ACACA PON1 CYP3A4 MYC PARP1 CXCL8 CASP8 MAOB PPARG AKT1 JUN MMP9 CHRM1 CDKN1A CHRM3 ADRA1B AKR1B1 COL3A1 CYP1A2 MMP3 AR MMP2 IL1A TOP1 E2F2 MAPK1 VCAM1 PLAT HSPB1 NR1I2 GABRA1 ICAM1 AHR HIF1A CLDN4 ELK1 HAS2 IL1B CD40LG PPARA IGF2 PPARD PTGS1 PRKCA F3 CTSD TOP2A POR STAT1 CXCL11 GSTP1 IL6 NQO1 MMP1 TP63 CASP3 IRF1 SULT1E1 ACHE DUOX2 NCF1 NFE2L2 ALOX5 BAX PRSS1 IL2 INSR PCOLCE
Column: mmc3.xls-Herba_Pogostemonis-Gene_Symbol
Caption: Supplementary data 3

Genes (154): GLTP ATP1A2 LCT SLCO1B3 PRKCA VKORC1 CA5A SOAT2 SLC22A11 CA14 PRKACA TOP2B UBA1 ALB MIF PYGL SLC16A1 AMY2A CYP3A5 CYP1A1 NCOA2 CBR1 CYP11A1 CYP2D6 ABCB11 PYGM KRTAP5-2 MTTP GSTP1 CA4 CYP2C8 PTGS2 IFNB1 PTK2B PTGS1 MBL2 UGT1A1 SLCO1A2 TH CSNK2B LCTL CELA1 NQO1 NQO2 CYP2C9 UGT8 ORM1 SLC51B CILK1 SLC2A1 AKT1 GCK PIK3CG TTR MB ABCC2 CA1 CYP1A2 CTRB1 AKR1C1 GLT6D1 SLC51A HSPA2 CA9 ATP1A1 CEBPB SHBG UGT3A1 ATP5F1C AMY2B SLC22A8 SOAT1 ATP5F1A CYP19A1 KANSL3 GSTT1 SLCO1B1 AKR1C3 CYP1B1 CA12 PPP1CC CRYZ CA5B ABCC6 RUVBL2 CA7 NCOA1 GNPDA1 GPER1 KRTAP5-3 LGALS2 LCN2 ABCG2 CYP3A4 ESR1 LGALS3 NUDT9 TAT CYP2C18 SIGLEC1 SLCO2B1 SLCO4A1 SLC16A2 YARS1 SLC22A10 CA3 LGALS7 COMT ATP1A3 ASPA AHR NCAN ATP5F1B ALDH2 ABCB1 YARS2 STK17B AMY1A SYK HCK ABCC10 ABCC1 TWIST2 SLC22A7 HIBCH ABO CYP2E1 SLCO4C1 HSP90AA1 ESRRA SFTPD SLC16A7 SQLE SLC22A6 SLCO1C1 SMARCA5 ESR2 SF3B3 CDK6 CYP2C19 ABCC3 PRKCB NR1I2 EIF3F GALM JAK1 CA6 CA2 ESRRB ACTB TOP2A CSNK2A1 HK1 SLC16A10
Column: mmc3.xls-Radix_et_Rhizoma_Rhei-Gene_Symbol
Caption: Supplementary data 3

Genes (106): GPER1 STK17B NCOA2 ACTB AKT1 LGALS2 ATP5F1C ALB PIK3CG CYP2E1 PIM1 SOAT2 CYP2C9 NCAN SF3B3 NCOA1 UBA1 PTK2B PRKACA NR1I2 CYP2B6 GCK SOAT1 CA5B PYGM AMY1A UGT8 CELA1 SLC22A11 COMT PRKCA GNPDA1 SFTPD TWIST2 ESR2 LGALS7 CA14 GLT6D1 KANSL3 IFNB1 HK1 GALM HSP90AA1 AMY2B ESRRA PRKCB SQLE LCTL CYP1A2 MB PTGS1 ABO CBR1 SYK ABCB1 CILK1 HCK ABCC2 ESRRB CA3 CYP1A1 KRTAP5-3 CSNK2B SLC16A1 ABCG2 CDK6 JAK1 PYGL RUVBL2 TOP2A SLC22A8 HSPA2 PACC1 CYP2A6 CYP19A1 AMY2A CEBPB LCN2 AKR1C1 MTTP CSNK2A1 CA5A MIF AHR CYP2C8 NUDT9 UGT3A1 CA1 ABCC1 SLC22A7 CA7 NQO2 SLC22A6 SMARCA5 CA12 ATP5F1B EIF3F SIGLEC1 SLC16A7 GLTP LGALS3 CA2 CA9 ESR1 CTRB1 CA6
Column: mmc3.xls-Radix_Rhodiolae-Gene_Symbol
Caption: Supplementary data 3

Genes (229): GRIN2B LGALS3 SULT2B1 ABCG2 TWIST2 SMARCA5 CYP3A7 UGT2B7 ITGA5 BCHE YARS1 NUDT9 HMGCR TTR NR1I2 SLC2A1 CYP27B1 HSPA2 CILK1 CYP17A1 PTGS2 GABRA2 SLC10A6 SRD5A2 GABRG1 GABRA3 SLC22A8 CES1 CYP4A11 CBR1 GRIN3A ESRRB MT-CO1 GSTT1 GRIN2C GABRD CYP19A1 SLCO4C1 UGT1A1 COX8A NR3C2 UGT3A1 MAOA CYP11B2 ATP5F1C KANSL3 PIK3CG AKR1C3 KRTAP5-3 SLC22A7 JAK1 ATP1A1 GNPDA1 ABCC3 PRLR SLCO1C1 KRTAP5-2 UGT1A3 COX7B ITGB2 AHR HSD3B1 GLRA3 COX5B HSD11B1 ALOX15 ABCB11 ABCC10 GABRG3 SLC22A10 PYGL SLC10A1 GABRQ HSD17B1 EIF3F CYP2R1 SLC16A7 GNAS CYP27A1 ABCC2 GC SLCO1A2 ATP5F1B UBA1 SLC22A6 GRIN2A ESRRG SIGLEC1 RUVBL2 PGR ESR1 AMY2B HSP90AA1 CYP1A1 NR1H4 CYP2C19 CYP3A43 CELA1 GABRA6 ABO CYP11B1 PLA2G2E CYP3A4 IFNB1 GSTP1 CYP2A13 STK17B GRIN2D HCK GRIN3B NR1I3 APP COX4I1 PLA2G1B ACTB SLC16A1 PTGS1 SLC51B MTNR1B SLC51A LCT FABP6 PPP1CC ALOX5 PLK1 CSNK2B PIM1 ITGAL CSNK2A1 CYP3A5 LGALS7 SLC22A3 UGT8 GABRB3 NQO2 COMT GALM GABRB2 SLC10A2 ABCC1 GLTP TOP2A CDK6 MTNR1A CYP2J2 CTRB1 SNCA SULT2A1 ANXA1 CYP24A1 MT-CO2 COX6A2 COX7A1 CYP2C8 HOXA10 GPBAR1 GAPDHS SERPINA6 CFTR SHBG ABCB1 GABRP CYP1B1 CYP2C9 CLEC14A ATP5F1A PTK2B SOAT1 NOS2 SLC7A3 AKR1C1 ALDH2 CYP2A6 SLCO4A1 ATP1A3 CLEC4E ALB LSS SRD5A3 PIK3R1 SLC22A5 HIBCH SLCO1B3 CYP2E1 FABP1 KHSRP PIK3CA GLT6D1 NCOA1 VDR CAT GRIN1 GPER1 MTTP SIGMAR1 HSD11B2 GABRA4 SLC22A4 SF3B3 MT-CO3 RORA AKR1C2 ESRRA CYP2B6 ABCC4 NCOA2 COX7C HK1 MB ADCY5 ADCY2 ESR2 AMY2A GABRA1 COX6C CYP11A1 CYP2D6 LGALS2 SLCO2B1 CTSA COX6B1 YWHAE CYP1A2 FECH COX5A GABRE TOP2B AMY1A ASPA
Column: mmc3.xls-Radix_Glycyrrhizae-Gene_Symbol
Caption: Supplementary data 3

Paper: PMC7225714
